Gene lists read by software from the paper's tables and supplementary files (Rummagene). Names were converted to human gene symbols, whatever the organism studied; row order is not kept.

Genes (1602): TUBG1 EDNRA ALDH1A1 CDC7 PDP1 ITPR1 RCC2 TROAP ECM1 MYLK CENPW DENND2B C7 SLCO2A1 LRCH3 ITGA8 ALYREF EVI2A LONRF2 SRPX SH3BGR EPHA7 DNALI1 PTCH1 ADRA2A LY6D TENT4B KLHL5 ZMAT1 CRTC3 POPDC1 MMRN1 PKIG BPGM USP54 MSN TSLP TMED4 ZNF738 CCDC167 KIF13A SMAD9 FAM171A1 AOPEP HTRA1 TCEAL2 CYGB H1-2 COL21A1 CNIH4 TPM1 CEP85L CDKN3 ARHGAP6 ASPM DTYMK RCBTB2 SOBP STOM PDZRN4 TMEM245 TMEM163 RERG GNA14 PPP1R14B COL5A1 TMPRSS11E CFI MAF PGD CSRP1 GAS1 LAD1 BLM BMERB1 KATNAL1 DDX39A ESPL1 ZNF536 FHL1 ATAD2 KCNMB1 CXCL9 APOL6 ADGRA2 RCAN2 PAM DMD EVPL ADGRL4 ARHGEF37 CYS1 CEACAM6 KLF12 MITF LMOD1 MYOCD KIAA0513 SOX17 MTFP1 ADAM10 HSPB6 SLIT2 FZD10 CD34 ZBTB21 GHR TM9SF4 ARHGEF26 STRN3 WEE1 FBXO41 FGL2 LRRC32 KCNK1 DACH1 GAREM1 SLC35A2 COL6A3 ZFPM2 LRCH2 PXK SHISAL1 DCLK1 RAB23 PITX1 LAMC3 PJA2 TMPRSS2 TUBB6 CTSO ANKRD29 CCT5 UFSP2 LTBP2 NDUFS2 IL15 NDNF NEK2 CXCL12 SPRY2 WFDC1 PIP4P2 CDS1 ANTXR1 SPATA6 ENAH MAD2L1 SERINC1 TANC1 DGAT2 SFRP2 WIF1 XKR4 MCM2 SMC4 ARHGAP28 HEG1 APOLD1 RCC1 CAV2 CKS1B SCNN1G ITIH5 ABL1 CLIC4 GPR183 TMX4 S1PR1 FXYD1 NBEA FPR1 SGCG DCN CSGALNACT1 LRIG1 PLCL2 PABPC1L KIF2C TINCR GPAT3 ZNF331 ACTN1 FANCI SYNPO2 MREG LYPD3 NTF3 NTN1 RNASE6 ARHGEF3 TXNRD1 WIPF1 PSENEN CDCA8 SLC43A3 CWF19L2 DUSP1 HIPK3 MEST CD69 CYP2U1 PITX2 UBE2S CH25H ALDH1B1 PHLDB2 CD248 LGALS1 TIMELESS CLDN7 ANGPTL1 ACAT1 SNRPB ITPRID2 HSPB7 SPON1 PPM1L HIPK2 SPOP JAZF1 H2AX EHBP1 TAPT1 ZNF423 MRPL13 ADAMTS5 TMEM100 MBNL1 ARHGAP24 MICU3 CPXM2 PIEZO2 S100A16 SEMA3E KLF10 FKBP5 PRICKLE1 PCLAF ECM2 HPGDS IL10RA MYCT1 SETBP1 NMB MNDA EPHA3 HSD17B6 COL8A1 KNSTRN CD99L2 TFRC DORIP1 PTPN21 PPP1R12B FBXL7 AHI1 KLHL15 HMGCS2 DIXDC1 ECRG4 WWC1 SPP1 ZSWIM6 MAML2 HBB FAM117A PDE4B CAVIN2 SYNE4 BOC LYPLA1 BBOF1 FAM13C PRAC1 SNRK MYADM ZSCAN18 PTGS1 CBX7 STMN3 POLQ WWTR1 CEACAM5 EPB41L2 CCL2 OSBPL10 SELP BTG2 ALDH2 KLHDC7A MX2 VCL SLC22A23 FAM43A GASK1B EFHD1 TMEM119 PTGDS E2F8 MAP1B TMEM132C FMOD CXCR4 LAMB2 C3orf70 LRFN5 CKS2 MYO5B TMEM176B SH2B3 TTC28 CPED1 COL1A2 RCSD1 TGFBR1 SYT11 MEF2C TRPA1 IQGAP2 MEIS2 CRYBG3 PHLDA1 TFDP1 RAB9B FXYD3 UBE2C PLPP3 CEBPA IL6ST TCAIM FAM228B AREG TSPAN2 ITGA5 LYVE1 MGP RASEF NAP1L3 HELLS TGFB3 EDIL3 FYCO1 SAMD8 ETS2 ITSN1 BIRC3 SPAG5 RNF128 EPDR1 RIPOR2 CD99 SH3D19 TMOD1 NOTCH2 ANXA5 PODN EPCAM DIPK1A DNMT3A EML1 HSPA2 H2AC25 NDN SETX MAFF ECT2 CYB5D1 KLF2 STX2 GIMAP8 KIF4A MAGEA1 EYA4 SNED1 CPVL TTC22 NCALD EBP AP1S2 MCAM SORD COXFA4L2 PPP1CA ERCC6L2 STON1 SMIM3 WASF3 MUC1 GEMIN7 LSM11 OAS2 MATN2 PIP4K2A ERBB3 CRYM IFITM2 ERO1A LAMA4 HEPH STK38L SHROOM3 BHMT2 MAOB TFPI FAM20C MARVELD3 CPEB2 CD55 SELE FMO2 TCEAL3 SLC39A4 RBPMS2 TSC22D3 ZNF711 BEX2 EPS8L2 CBLC CLIP4 LAYN ARRDC3 PTPRD LSR JUND RAB7B DNAJB4 DPYSL3 CHST15 APOL1 ITGBL1 SIPA1L2 CFD MAP3K20 ROCK2 CERK PCP4 GABARAPL1 PTP4A1 TMEM273 PTPRC CCSER2 FEZ1 RPP40 STAB1 DKK1 YIF1B ALDH3B2 BIRC5 NFIL3 CGNL1 TIMP2 RGCC NOSTRIN SGTB ADAM19 TSPAN4 DOCK11 SYTL5 AGR3 JUN FOSL1 AGTR1 AQP1 FRZB COL16A1 SMTN C1S FANCD2 ZFHX4 POGLUT3 AKAP12 BUB1B MOSPD1 NCAPG ZNF117 RGS1 EPN3 HMMR FBXO32 SHANK3 SVEP1 FZD7 NQO1 SCD5 HSPB2 CREB3L4 ME1 COLEC12 CEP55 HACD1 MYL9 CEP126 KLHL42 IP6K2 CDH3 COPZ2 HDAC4 KCNH2 LYST TPSB2 FAM13B UNC5C PHLDA2 FOXM1 BID AMPH CFH SEMA6D CILP TSPYL2 TGFBR3 CREM SPART TLE4 RPS6KA5 HK2 RASL12 C1QTNF2 DEGS1 FLNA FBXO3 ZNF521 CCDC80 HOXA13 TSTD1 NAV3 MMP2 TMTC1 MAGEA6 SVIL PNMA8A CENPU CCDC3 ROCK1 H2BC9 SDC2 RALGAPA1 RWDD1 MELK TGFB2 PKD2 TGFBI NFIB TIPARP EFNA4 TGM2 DPYD CHN1 LAMA2 CHRDL1 BRI3BP KLRB1 CCDC69 JDP2 CSF1R MGME1 GRHL3 RORA TBX5 F3 RAB8B ASPA KIRREL1 FRMD6 NPHP3 RAI2 AOC3 EXOSC4 SDC3 C1R KAT6B POLR3GL PLN PRUNE2 CC2D2A SCML1 SMARCA1 SERPING1 SYBU RAD51 IL6 DSEL ADCY2 CDC42EP3 HSD11B1 B4GAT1 CCDC91 SLC2A1 RARRES2 C5AR1 LUM TPSAB1 TPM2 PDE8B ISLR H2BC12L FGFR1 FOLR1 RRAS2 ZWILCH MAP1A HACD4 CORO2B GFOD1 SDC1 FBLN5 ADAMTS1 MUC20 PCGF5 MIF SSBP3 MXRA5 ACOX2 CDC25A JUNB SACK1H GJC1 PXDC1 EGR2 PECAM1 CAP2 SYNE1 AHNAK2 SH3BGRL MT1F RAB25 ST8SIA1 FAM149A SYNM FCER1A COL4A5 TCF4 PLAGL1 LMCD1 AZI2 NME1 NCAM1 ATL3 EID1 SESN3 CACHD1 TLCD1 CFL2 GPR34 HSPA12A CDKN1C PTGFR SGK1 MRPS12 DLC1 SLC46A2 LTBP3 PPP3CB NID1 NEXN KIF11 SERPINA3 IL16 RFC4 GXYLT2 ITPKB BDH2 ZEB1 TLCD4 CACNA2D1 TENT5A PLAC9 S100A14 GRHL2 PRICKLE2 KCNN3 TTLL7 SGPL1 ARHGAP32 LRRN4CL CENPN ACTA2 CLU INAVA SOX4 COX7A1 LIMS2 PTGS2 UPK3B ITGA9 PTPRN2 THEM6 TMEM108 CDC20 MXRA7 FXYD6 SELENOM AIM2 PFKFB4 MT2A ATL1 ACTC1 BMPR1A FAS RAB27A KPNA5 RBPMS KPNA2 CORO1C CCM2L KIF14 DUSP5 ZBTB10 IGFBP2 TUBE1 ZBTB4 TET3 ADRB2 SAV1 SLMAP CAV1 ENO1 HEATR5A CSRNP1 CLK1 CLIC2 ELN CDCA3 TCN1 TMEM176A BICRAL DENND2C SHE CYB561 PRXL2C OLFML3 GPR171 LIFR GIMAP4 OSR2 HS6ST2 DACT1 GUCY1B1 KLHDC7B CYTIP NR3C2 ABHD17C DACT3 DPY19L2 EYA1 ASB5 CREB5 RALGAPA2 SIK3 ZDHHC9 NR4A1 CDCA5 TFPT PLCB4 TCEAL4 LDB2 ERAL1 CRY2 CNKSR3 REEP1 RASSF8 ITPRIP GATA5 CYYR1 ILK TOX2 TPI1 SOD3 PON3 RCAN1 BMP5 GNAI1 CEBPD MTURN STOX2 ATXN1 EMP1 CDC37L1 INAFM1 HHIP FHOD3 MRAS PEAK1 RRAS SMARCD3 MT1H KCTD12 RAB11FIP4 ASF1B PTK6 ABCG2 PDIA4 ZWINT TRIB1 NCAPH IGF1 SOX5 PDE7B RORB SMOC2 SORBS1 TCIM PAFAH1B3 IER2 ADGRD1 SIMC1 SPAG4 C1orf21 UTRN TSPAN18 PKDCC GYPC POGK CLIP3 FZD1 EVA1C RIMKLB ZBTB20 NES PDGFRA CNN1 LMNB2 FAM162B MMP12 CCNA2 AKT3 PDLIM3 TYMS NAV1 HMGB3 EPHX2 SMUG1 PPP1R15A STXBP6 ADGRB3 ZDHHC23 PTGER2 MYO15B SLIT3 SLC39A11 ZEB2 COLEC11 BDH1 ERRFI1 KCND3 KANK2 CCN5 ARL4C RASA3 NRN1 ZFP36L1 GRB10 CEP112 EDNRB ONECUT2 TCF7L1 PRELP PDGFD NMRK1 NRP1 CPA3 LMNB1 TEAD1 TMEM54 PILRA PTPRR TLN1 PMP22 MDK SCRG1 GNG11 CDC14B EVI2B ID4 ARID5B FOS CENPF RNF20 MT1M DCHS1 ATP1A2 KCTD9 SLC24A3 TCF21 GGH EMCN RACGAP1 B4GALT3 ITGB1BP2 CCL5 CELF2 SORBS2 KIF20A LIF SAMD4A F13A1 EHD2 ANGPTL2 INMT CCN2 HECTD2 FNIP2 UNG ANPEP BDKRB2 RBMS3 ILF2 SCARA5 TMEM160 KIF18B ITK CDO1 CENPM CD8A IGFBP5 RNF150 RASSF3 ZFP36 BNC2 EBF1 SLC9A9 GRHL1 H2AC14 FCGR2B KRT16 ANLN EEIG2 FOXF2 MRC2 HLF ITGA1 ZCCHC24 AHNAK DPYSL2 CRY1 LIX1L ITM2A KRT18 DPP3 GFPT1 SCN4B GRB7 MCM5 CNTN1 SMAD7 MARVELD1 AMOTL1 DPH3 GAS7 DEPDC1 FST TNIK SGCE EIF4EBP1 SDHC ANKRD35 GNB4 SLA FILIP1 TRIM27 TOX3 ATAT1 ZC3H12C PLAUR RYR3 IRAG1 ARHGAP5 NCOA7 NBL1 ABRACL PLK1 EGR1 IGSF10 LAMA3 CYP2J2 MAP3K8 PLA2G4C DNMBP ANKRD13D PLEKHH2 TECPR2 DST KLHL13 BIN1 PLCD4 PYGM LACTB2 AFF3 MXRA8 CRTAP KITLG ALDH1A3 VSIG4 CNTN4 ABHD5 NUCB2 FOXF1 VEGFC GALNT14 SPRY1 MOXD1 RBP7 INA LPAR1 CAMK2N1 SGMS2 SLC6A6 LHFPL6 ESYT2 AKAP19 FGF9 NR4A3 RHOB ATP6V0B ASB2 EMP3 NACC2 CA2 CSNK1E RBPJ PDGFC PRKAG2 MPEG1 JPT1 H2BC5 FASN PROS1 IMPA2 MSANTD4 RPUSD3 CCNB2 PPP1R3B CLMP OGN STAP2 MMP1 FNBP1 SLC16A4 KIAA0040 LTBP1 EPB41L3 CSGALNACT2 FEN1 HSPB3 PRKAA2 ENTREP1 SLC25A25 CRYAB DZIP1 RMI2 TNS1 PRIMA1 FRAS1 GNAL SRF NFIC CYBRD1 GCLM LATS2 NUP37 FAM110B APOD SPINT2 ANTXR2 CDC42BPA CD24 LURAP1L SIM2 ARHGEF10 MAPK13 LPCAT2 TBL1X VARS1 NR4A2 VASN GPRASP1 ZBED4 TRIP13 PARM1 BAG2 TOR1AIP1 BRIP1 JUP KLHL41 MRGPRF KLF9 OGFRL1 ABCB1 MEIS1 STAT4 HLA-DPA1 CYTL1 BORA SIRT1 FUT3 UHRF1 NR3C1 CTNNAL1 CLEC10A RAB15 MSH2 RNF112 TACC2 AEBP1 OLFML2A SACS RNASE4 LRRC49 IER3 CDK1 EFEMP1 TMEM74B CCNB1 SYTL2 KRT8 GJB6 ISG15 SLC2A13 PPP1R12A TSPAN11 ANXA6 CRISPLD2 SELENOP ANKDD1A PER3 DDR2 FILIP1L PHF19 SACK1B SH3RF3 RUNX1T1 NPNT CPE PRDM6 MN1 KCNJ8 PRKAR2B ENDOD1 FAM107A ZNF124 RNF213 WLS PBK GINS1 TCEA3 CHMP4C CALD1 GSN EPHA1 SRGAP3 LONRF1 GEM PARVA PPARG PRRX1 SRGN MAPRE2 OSBPL1A SERTAD1 EPHX3 UBE2T DSE FOXO3 CD2AP MKI67 VIM IFITM3 TACC3 PGM5 STARD13 PLA2G2F PER2 ADAM33 GLIPR1 NAP1L2 COL6A5 TSC22D1 EMILIN1 ACP6 MAGI2 SPIRE1 TPD52L1 RBP4 MPPED2 RRM2 ARMCX1 SSPN TIMM13 DENND5A RASD1 PID1 SNX31 NECTIN4 RAMP1 ACOX1 HBEGF RPN2 TPX2 WNT5B PLEKHO2 COL14A1 C1QTNF7 DNASE1L3 PLPPR4 ENTPD1 ASMTL IL33 KLF13 ADAMTS8 LRRK2 PTPRG SPDL1 FOSB DSTN F8 EGR3 TMEM158 C14orf132 HDGF GADD45B FEM1C TSPAN33 DDAH2 CKAP2 COL4A6 MRC1 ESD CREBRF C3 STC1 FAT3 MGLL GGCT ANG SLC35A1 OCIAD2 IL7R GPC6 KRT7 SULF2 ZYX C8orf88 KLF4 ESRP1 ZCCHC14 FERMT2 AURKB IFRD1 RGS2 SLC30A4 FKBP7 JADE1 CDH11 PLEKHO1 CNRIP1 PPP1R14A OLFML1 PGP MIS18A PTBP2 TEK PTX3 PRKD1 MIDN FGF7 PDE1A BMP4 TBC1D7 FBN1 CCDC88A OAT CEP68 KIF15 TRAF5 HNRNPH3 NHSL1 C11orf96 PAPSS2 OAS3 ELL2 A2M MYOT GLIPR2 FSTL1 AP1M2 SAMD5 MTR SERPINB3 DOCK4 MFAP4 JAM2 IGFBP3 RMDN2 FBLN2 ELMO1 FOXL1 PDGFRB NOVA1 HIC1 PRTFDC1 MFAP5 IGIP TMEM204 REV3L WNT2B MANEAL PM20D1 ARL6IP1 EFEMP2 TNFAIP3 WDR72 TNFAIP2 DUSP2 TP53INP2 TSHZ3 PLXDC2 TOP2A PLP1 NICOL1 FAT4 PCDH18 PRDX4 MYOC CPQ DMXL1 SHROOM1 TRIM24 ATF3 POPDC2 NEGR1 SLC38A1 CLIC3 CDKN2A UPK2 IGDCC4 GALNT1 OMD ZDHHC2 ZFTA SGCA CNN3 RBM24 B3GALNT2 PSMD8 STXBP1 BCHE RAB27B VCAM1 DIAPH2 LRRC3B DPT GPM6B SLC16A2 CCN1 SKP2 TGFB1I1 ECI2 FBXO30 KLHDC1 MAMDC2 LY96 RNF125 SBSPON GADD45A GSDMB NPR3 GPC4 PKP1 FGF13 SYNC C16orf89 PTTG1 COL8A2 ZNF532 MAGEH1 DHRS11 TK1 PRKCA KRT20 TFAP2A NEURL1B SPARCL1 PRC1 GAS6 PKIA P2RX1 MAP4 STEAP3 LBH DHCR7 TCEAL7 G0S2 CAVIN1 PALLD APOL4 RAD51AP1 MT1X MT1E PTGIS ECE2 NCAPD2 CCNE1 PCOLCE CACNB2 CDK5 COL6A2 AURKA ARHGEF9 PCOLCE2 SCN7A TSHZ1 MAL2 CCND2 MEX3D SEC23A TAGLN PNMA1 SBF2 NUDT5 CCT2 RADX PGR NCAPG2 GJB2 LNP1 TRPC1 KIT FYN SMAP2 NAP1L5 TBX1 PPM1K RND3 SLC15A1 MCM4 GUCY1A1 CDH26 STEAP4 TNS2 CDH19 STAT5B LTBP4 IL11RA SCD ENPP2 HOXA11 GULP1 FIBIN RERGL ECHDC3 CD200 SERPINF1 VWF KNL1 RAB11FIP2 NAB1 DCUN1D3 CALHM2 TNC FLNC CASQ2 CUTC TFAP2C SOCS3 PPP4C NSD2 PDE4D THSD4 STMN1 TUBA1A PELI2 ABCA8 ADGRF4 P2RY14 KCNT2 TENT5B GGTA1 NFIA DES DTL RGS10 PSMG3 GLT8D2 HILPDA MAT2A SFRP1 ABI3BP CD48 MYH11 FCRLB GNG2 RNF130 GINS2 PLXNA1 DARS2 RBP1 FOXP2 CREB3L1 HYCC1 SPINK1 BHLHE40 SLC8A1 IGFBP6 ITGA7 KLF6 PAICS PPIF ATP2B4 NIBAN1 AXL NFATC2 CASP6 PDE10A ACKR1 STING1 CDC6 MT1HL1 BPNT1 PCDH7 SLC5A6 SLC6A8 CENPK UST EZH2 PSRC1 DKK3 TPST1 MCM7 TGFBR2 SOX7 PCNA SYNPO LMO3 FOXN3 CKB LDOC1 CIPC PRKG1 RSPO3 GLIS2 HJURP PDK4 MPDZ ESM1 FAM229B IL17RD KNTC1 RELL1 ANK2 SLC66A3 ACTG2 PACC1 GOLGA8N PDZRN3 SPINT1 AOX1 DDHD2 CX3CR1 NUSAP1 SLC44A5 CHD9 DAPK1 OAF GFRA1 PARD3B PAMR1 GSTM5 PDE2A ADH1B PSIP1 CDC45 CAVIN3 SORCS1 RGL1 RHOJ JAM3 THBS1 LPP DLL1 RNASEH2A COL6A1 AHRR TMEM35A GIMAP6 DLGAP5 PBX3 FBXO45 TIMP3 NELL2 MARCKSL1 TTK SHMT2 FGF2 APCDD1 PLSCR4 ZBTB16 KCNMA1 DDX3Y SH3GL2 SSBP2 TWIST2
Column: JCMM-24-2342-s004.xlsx-GSE7476-Unnamed_0
Caption: tumour and non‐tumour samples in http://www.ncbi.nlm.nih.gov/geo/query/acc.cgi?acc=GSE13507, http://www.ncbi.nlm.nih.gov/geo/query/acc.cgi?acc=GSE7476, http://www.ncbi.nlm.nih.gov/geo/query/acc.cgi?acc=GSE40355 and http://www.ncbi.nlm.nih.gov/geo/query/acc.cgi?acc=GSE76211 (Figure 2B and Table **S3**)  Click here for additional data file

Genes (1018): HLA-DPB1 ANTXR2 RPL17 SGCE ABCA8 PELI2 MFAP4 ISL1 PGM5 SLC4A11 GFRA1 CLIP3 EHD2 LHFPL6 GIMAP1 IQGAP1 ASPA TYROBP RASAL3 DPYSL2 JAM3 MTFP1 NRP1 SETBP1 ALDH1A2 CALHM6 CFI ACAT1 BMP5 ATP6V0E1 TMEM125 NUSAP1 OSTC WIPF1 COL8A1 CASQ2 PRICKLE1 TPST1 GYPC ASF1B FBXL6 PODN CPXM2 PNMA1 WNT5A TNNT1 SPON1 IQGAP3 IGFBP7 KANK2 SCARA5 GJA1 PRKCB HLA-DRB5 HDAC4 F10 CD248 CFD NICOL1 PDK4 SEMA3F TGFB3 C1orf162 IGFBP5 SBK1 ESR1 AXIN2 TOX3 CSF1R PLPP3 SKA3 COMMD6 NT5E HBB TMEM176A CD164 MAP1A NDUFA5 PTGIS INHBB DES RBP1 TMEM100 B2M ACACB GNA15 MS4A7 GZMK SLC66A3 CAVIN1 ACSL4 PLP1 IFIT2 SACK1H SFRP2 MPZ KCTD12 CYP2U1 SPEG MT2A CHST15 TSC22D1 NEFH BAIAP2L2 STAP2 SLC25A10 SYNE4 ANGPTL7 ZNF165 CPE CD163 RASL12 ADTRP CLDN5 CX3CL1 CYTL1 SFN LMBRD1 SCARA3 DDIT4L CD74 ARHGAP9 LCP2 SGCA LRATD1 GSK3B HLA-DMB VIP CA9 LIMS2 SYNM PLEK EPHA1 PAPPA C3 TMEM123 ECI2 LRCH2 EDARADD LRRN4CL GJB6 SLC52A2 CENPA PLSCR4 CBX7 ZFP36L1 TRIB1 MID2 ALDH2 SLCO2B1 PNPLA7 MMP12 SHANK3 CNTNAP1 LMOD1 GCSH PI16 RBPMS2 SNCA CDCP1 MT1A DACH1 H2AC20 ANLN MGP FAM110B TIMP2 PLAT STXBP6 ROCK1 CCL2 CD14 CYYR1 ATP1A2 PAQR4 GBE1 S1PR1 FLRT2 CCND2 DQX1 BCL2 CAPN12 RADX SPAG5 IFITM3 PALM TFAP2A DIXDC1 ACTG2 SOX8 CDCA8 DNAJB4 RTN1 SYBU E2F2 LAMC3 JUP PDPN OLFML3 EMCN CAVIN3 RNF130 CELSR3 LUM INAVA ARLN SLC6A8 CD6 BAIAP2L1 PLA2G4C CAP2 PDZRN3 PKDCC UBE2S VEGFA FAM162B GPR15 H2AX MCM7 RHPN2 COPS2 RELN AUNIP DCN PARVG SH3BGRL AFAP1L2 ERCC6L CD8A FOXJ1 RGL1 ANG GABARAPL1 PRKAR1A SAXO5 FOXM1 RGS11 COL5A1 SRPX BTF3 ITGA8 TUBB6 F13A1 STOM SPOCK1 COX7A1 MTURN TXNRD1 LMNB2 PODXL2 RNASE6 CHAF1B TMTC1 GAS7 CAV1 GLRX CDH19 CTSG PTGDS CHP2 PHLDB3 SLC9A9 PLCL2 ZEB2 HOXA13 TMEM54 HOOK1 GPNMB POGLUT3 ADAMTS1 JCHAIN CLIC4 FTH1 SLC39A6 MYT1 CPNE8 ARHGEF10 ZBTB20 ANXA1 KCNMB1 MCM2 CAMSAP3 MRGPRF MAP1B LDB2 EDNRA LYVE1 CDH11 ST6GAL1 CDS1 STX2 CALD1 EFEMP1 ATP8B4 C1orf21 FCER1G TMEM158 PDE4D DKK3 MS4A6A TGM2 DCUN1D4 TOP2A ZBTB16 S1PR3 FXYD6 AEBP1 GFPT2 MSRB3 RECQL4 HROB ENDOD1 GHR SPRY2 SLC40A1 CFH MBNL2 TGFBR2 REV3L GAS6 PIP4K2A COBL RAB3IL1 EVPL ENPP2 SLC35F1 PDGFRB SDCBP DHRS13 TP53I3 SORBS1 ITGAV H1-2 EPDR1 OLFM1 F3 RDH13 ADCY4 BATF PLEKHG6 TSC22D3 SERPING1 ITGB2 GSN TNFSF12 SLIT2 LYZ EIF4E C1QC SLC24A3 NLGN1 MMP1 AGRN OAT ADGRB3 CBLC MGLL HLA-DRA TMEM200A TMED10 ARHGAP15 PPP1R14B TCF21 MT1X PPIA CENPM TSPAN8 COL16A1 HSPB6 HERPUD1 LSM6 EBF1 SPARCL1 AIDA CGNL1 EPHB6 SLC7A5 P3H3 JAK1 CRYAB HDC MNDA TBC1D10C ANXA5 DEGS1 CLIP4 RGS1 PRC1 PALLD TLCD1 AQP1 DUSP1 PLEKHA4 FHL1 CRB3 WFDC1 GATM PARPBP STMN2 C3orf70 TAGLN H2BC9 SHMT2 FABP6 SEMA3B ACOX2 RGS5 PROS1 PLPP7 ADH1A WDR90 RNASE1 KLF2 HAS3 LITAF APCDD1 TCEAL7 SMOC2 TNFRSF19 NCAPG HMGB3 NBEA SELENOM ATP8B2 NEXN PBK SLC5A3 CSRP1 SSC5D AHNAK2 GFRA3 LIFR SORCS1 UQCRC2 AK4 MAPRE2 WWC1 PDZD4 DLGAP5 P2RX1 KIF2C PIMREG GPC2 SORBS2 KIFC2 STXBP2 ROR2 SPIRE1 OLFML1 SOBP IL1A KLRB1 PARM1 PLA2G4A MPDZ RRAS PLAAT4 OLFML2A RPL36A CENPE GLT8D2 IGSF9 CDCA3 SLC2A1 CHTF18 CYP27A1 RNF150 PLN HMMR OLFM4 ZCCHC24 ACTN1 GASK1B ISG15 PTTG1 FXYD1 ANTXR1 MMP10 TM7SF2 LMO3 ITM2A TYMS RASEF GNG10 SFRP1 GPM6B KRT18 SNAP25 PCSK5 CAV2 TSHZ1 CCNB1 CCNB2 RARRES2 GIMAP4 DOCK10 BHMT2 MEX3A AURKB FCRLB TPM2 ONECUT2 SERPINE2 NCAM1 CACHD1 SELP GNG11 ESM1 GNG7 FAM107A EVA1C NPTN EPB41L3 KRT17 DPT CTSO WDR72 REM1 TACC3 EIF1B RERG SMC4 DACT3 DACT1 CD48 RCC1 SCNN1B TMEFF2 EGR2 FLNC MSN PDE7B ITPR1 PRPH GPAT3 ADAMTS8 RERGL EGR1 KIF20A CHPT1 MXRA8 PDGFC GPR171 CKB DNASE1L3 PLA2G2F EMILIN1 RAMP1 HES6 EMP1 PAMR1 GINS2 NDUFB3 PDGFD MAPK13 YAP1 CTSK PEG3 GNL3L ESD MAP3K20 GAP43 SDC1 NFIX PRICKLE2 ITK ABI3BP TRIM22 HNRNPA1 AGR3 GFUS FCER1A HIP1R ALOX5AP IGFBP2 PMM2 S100A2 NECTIN4 KIF14 TGFBI DOCK11 CDK1 ETV4 F12 C1QB CPQ SLC9D1 DTL ELF3 SCGB1A1 IFI16 SPARC AP1S2 SIRPA HLA-DQA1 VIPR2 KIF4A CA2 STAT4 NFE2L2 FZD1 PLAC9 PIGR CCL19 CDT1 HCST CYGB HSD17B6 CNN3 SLA PRSS8 PPP1R14A ATAD3A CEACAM6 SERPINA3 KRT19 ACTC1 CAMK2N1 ALDH1A1 BOC TIMELESS ARID5B PLK4 RAP1GAP RAB25 PCLAF TIMP3 STIL EHBP1 NIBAN1 XKR4 HTRA1 SERPINF1 CALML3 LPAR1 FYB1 NR2F1 PID1 STAB1 MYH11 ITPRID2 LY86 COL6A1 TMED7 CENPN HLA-DRB3 GAS1 GPX3 FUT3 NFIB PRRT2 FERMT2 SORCS2 CPVL TMEM119 LRIG1 GFRA2 NUPR1 NTNG1 JAML ATXN3 SAPCD2 COL3A1 TLR1 COLEC12 CXCL12 MT1M MXRA7 BIN1 PDGFRA RASD1 ASPM FNBP1 CNRIP1 CDCA5 CORO1C AIF1 HLA-B CRISPLD2 THBS2 RDX GJB4 LAD1 GZMA NPM1 PTGR1 NDNF MIF INMT AOC3 CHN1 PMP2 UBE2C CPED1 MYADM TMC6 MOXD1 COL6A2 FBLN5 HACD1 NALF1 PRDX3 SELENOP SLFN11 EPHX3 CEP131 RAB3IP TSHZ3 GNG2 CGN GIMAP8 AP3S1 ZNF593 SLC15A1 TCN1 PLXNB1 NUP210 MELK SRGN FAM43A BUB1B GZMH SERINC2 TEDC1 PUSL1 LY96 AURKA STMN3 ADGRA2 HLA-DRB1 SPAG4 LPAR2 TMEM74B CLDN7 REEP1 CDC25A FANCD2 GIMAP7 RHOJ TNC PTK6 MCAM FZD7 AXL PPP4C ECRG4 CDC45 SOX4 POTEM SAMD5 HLA-F TMOD1 PTGS1 LIPA A2M KLHDC1 ZNF536 GATA5 JAZF1 ABCB1 ABHD17C KRT7 COL14A1 MFAP5 MMD PMP22 KBTBD11 IL7R CD2 TROAP LANCL1 PAK3 TNFRSF21 PAFAH1B3 LAMA4 IGFBP3 KRT8 PRNP C1QTNF7 ZNF385D GLIPR2 CIPC FBLN2 CKAP2L PHYHD1 RIMBP2 CCNA2 ZDHHC23 PFKFB4 COL6A3 TCIM ZBTB4 AOX1 TRPC1 HJURP S100P FAIM2 COL1A2 CLEC3B HEPACAM RIPPLY3 FAM171A1 COL15A1 ESPL1 HSPB8 KLHL5 NKG7 FGFR3 PPP1R12A FILIP1L B4GAT1 C19orf33 DDR2 FGF11 FSTL1 ACAP1 TGFB1I1 BUB1 LSR FLAD1 TMT1A GJB2 TSPYL1 RAD54L PDLIM3 IRF8 MAOB FSCN1 IFITM2 TCF4 TMEM245 ADH1B EMP3 PRUNE2 IGFBP6 NFIA WAS C1S MARVELD3 WLS SMTN SYNPO2 PAM LGALS3 PPM1K ANGPTL2 CABP4 SCRG1 HLA-DRB4 FGF9 PCOLCE2 DOCK2 RBP4 FLNA REEP2 ACTA2 CENPF HLA-DOA RUNDC3B FOXF1 PLPPR4 TRPV6 LGALS4 ADCYAP1 PREPL NUDT21 ST14 BICDL1 RNASEH2A MYL9 CALCA UCHL1 IL1R1 RHOB DPYD BNC2 KIF15 EPHA2 FGL2 HSPB2 VARS1 TSPAN7 IL33 RNF145 RDH10 CYP1B1 HFE AFF3 MYOM1 CTNNAL1 ECE2 FKBP5 SLC45A3 TXNL1 DDIAS PLS3 RGS2 IRF6 POLQ KLF9 MYH14 CEP55 CAVIN2 HIKESHI TEDC2 DECR2 PLXNA1 TPM1 CD93 CCN2 DUS1L ID3 SSPN COL13A1 CYBRD1 MATN2 VCAM1 C7 BOP1 C1QA AKAP19 KANK4 CPA6 CCSER2 NAALAD2 CD37 CCL5 IL6ST CYBB SNAI2 LMCD1 NUDT8 SH3GL2 DPYSL3 PKD2 COL5A2 OAF COL21A1 SYT11 UHRF1 SBSPON TRIP13 LTBP4 SCN11A LRRC45 VIM HLF KHDRBS3 JAM2 HILPDA TPX2 UBE2E2 MORF4L1 ALDH1A3 IRAK3 RORB GSTM5 HHIP TTK KNTC1 LGI4 CNN1 PROM2 SLCO2A1 NDP GABARAPL2 TEK PDE5A NES APOD PRDM8 STEAP3 PJA2 NIPAL1 SLC46A2 MAMDC2 RPL10A C1orf116 RASSF7 TIPE3 AMOT ISLR EPB41L2 CDC20 EFHD1 BMP4 ELOVL5 PRAC1 MYOT EPS8L1 LGALS1 EOMES NDN PRSS23 LRP1 NELL2 CORIN CDH3 MFSD2A RECK OSBPL10 GPR183 ADAMTS5 ZNF521 TCEAL2 HLA-DPA1 NT5DC2 HOXB9 SLC29A2 SPRY1 ARMCX1 TK1 SYNC PCP4 TLE6 ACKR1 TRIM24 PTH1R
Column: JCMM-24-2342-s004.xlsx-GSE13507-Unnamed_0

Genes (203): ZNF827 KL ECT2 KPNA2 TTK THBS1 KNL1 PELI2 WLS LRFN5 SEMA3E FPR3 FOXF1 PLTP FAM111B ESCO2 TPX2 NR3C2 MELK ADH1C CNTN3 CCL18 H2BC14 ZNF154 KIF15 BUB1 IFI30 RARB ANPEP MEIS2 LMNB1 RNF180 MMP1 RAVER2 TFRC CENPE SKA3 SLCO2B1 CCNB1 POSTN CACHD1 NDC80 MMP19 LYZ TICRR THBS2 PPP1R3C LOX CXCL16 TEAD1 TOP2A PGD GNAL ADAMTSL3 SLC22A3 RNF150 PBK PLCB4 KIF20A TSPYL5 PLEKHA5 NPAS2 H2AC8 CENPF CC2D2A RASSF2 TMTC2 CCNB2 NBEA MAP3K8 SERPINE1 GBP2 PAIP2B DIAPH3 CD86 BRCA2 ELL2 ASXL3 FANCI KIF14 CDIN1 NUSAP1 ZNF483 SLITRK6 COL3A1 SFRP4 BMP5 AKT3 H2AC11 CDCA2 OLFML2B RUMY1 SRGN MKI67 MS4A7 VCAN NCAPH FCER1G H2AC4 STK39 DSC2 NCAPG SULF1 NUF2 PCDH7 ADAM12 COL5A2 FCGR2C RUMY3 RUMY2 KIF18A TYROBP ZDHHC2 MICU3 IL2RA CIMAP3 GREM1 FAT3 TYMS KIF11 CTSC BTC ASPM PYGO1 IL1RAPL1 RANBP3L PRDM6 THY1 ACSL1 CNTN1 BGN SCN11A GLA FCGR2A RIC3 CKAP2L PRC1 FPR1 CXCL8 DTL INHBA FAP TMOD1 ST8SIA4 HOXA13 DEPDC1 COL1A2 COL12A1 H3C7 H3C15 EDNRA GCNT4 HLF FOXM1 FYCO1 H3C2 PRELP EREG TLR2 AKR1B10 CKS2 LCP1 ARHGAP11B TM4SF1 EPHA7 PLA2G4A LAPTM5 SAMSN1 PRR11 COL1A1 NFE2L3 TRIM31 ARHGAP11A FAXDC2 CCL2 SHCBP1 CDK1 DLGAP5 SLC1A3 PLK1 TREM1 C2 CTSS MATN2 FBN1 RUMY4 CPXM1 HAS2 SGK1 ZNF462 C5AR1 CEP55 SAT1 POU2AF3 KIF23 FCGR3A PLA2G7 ANLN CCNA2 ARL4D SGO1 STIL PTGS1
Column: JCMM-24-2342-s004.xlsx-GSE76211-Gene_Symbol

Genes (5): DEGS1 GFPT2 MPP1 MT2A DPYSL2
Column: JCMM-24-2342-s003.xlsx-GSE13507-Blue_Module
Caption: on WGCNA analysis, we identified 2 key modules for each dataset (Figures S1 and **S2**)  Click here for additional data file

Genes (96): CCNB1 SPAG5 CEP55 CDKN3 ESPL1 CDCA5 PIMREG ASF1B CDC7 CDC20 RAD54L POLQ NDC80 CENPE ANLN TTK HROB STMN1 KIF20A CDK1 MELK SPC25 SKA3 HJURP DLGAP5 CDCA3 CIT KIF4A PRR11 MKI67 UBE2C RFC4 UBE2S AUNIP PRC1 E2F1 TEDC2 MCM2 STIL CKAP2L KIF20B CCNA2 CDC25A PLK4 CCNB2 TK1 IQGAP3 BUB1 CSE1L CHEK1 PTTG1 TPX2 EZH2 HMMR KIF2C OIP5 RNASEH2A PBK KIF11 E2F2 NCAPG CDT1 UBE2T UHRF1 KIF15 TRIP13 CDCA8 FOXM1 CDC45 ERCC6L ASPM SAPCD2 HMGB2 AURKB BUB1B CENPM CENPN TOP2A PKMYT1 MTHFD2 TROAP MCM10 CENPF FEN1 CHAF1B NUF2 DSCC1 GINS2 PCLAF KIF14 NUSAP1 AURKA DTL CENPA FIRRM RAD51AP1
Column: JCMM-24-2342-s003.xlsx-GSE13507-Brown_Module
Caption: on WGCNA analysis, we identified 2 key modules for each dataset (Figures S1 and **S2**)  Click here for additional data file

Genes (107): PIM2 CMKLR1 HLA-DMB IL2RB IL10RA C1QA TYMP SLC7A7 SIGLEC10 IFITM3 FCGR2A LAPTM5 DOCK2 SPI1 STAT4 CLEC4A AIF1 SLCO2B1 IFI30 FYB1 CYBB CSF1R NKG7 NCF1 BTK DOCK10 CTLA4 RNASE6 CD48 TBXAS1 WIPF1 CCL2 HLA-DPA1 CD2 ITGAL GPR183 IL32 CD37 CORO1A CD6 CD300A PDE4B SERPINA1 LY86 MT2A SLA C1orf162 HLA-DRA CXCL13 ARHGAP9 MS4A6A IGSF6 MYO1G HCST WAS NLRP3 ITGB2 ITGAM C1QC CD86 LY96 IFITM1 SRGN IRF8 LILRB2 LILRA5 CD74 FPR3 LAT2 EVI2B GPR65 CHST15 FCER1G CYTIP HLA-DQA1 CD163 LILRB4 EVI2A RASSF4 GBP5 TYROBP SAMSN1 GPR68 GZMB CD52 IL7R CD53 PLEK SLAMF8 MSN PARVG ITGAX RUNX3 ALOX5AP ADAMDEC1 C1QB HAVCR2 CD7 LST1 CYTH4 IFITM2 TNFSF13B CD14 SIRPA RGS1 HCK ISG20
Column: JCMM-24-2342-s003.xlsx-GSE32548-Blue_Module
Caption: on WGCNA analysis, we identified 2 key modules for each dataset (Figures S1 and **S2**)  Click here for additional data file

Genes (81): AUNIP MCM2 ECT2 TP63 FEN1 EXO1 DELE1 NUF2 MCM10 RFC4 DNMT1 NCAPG KIFC1 CENPA BIRC5 SSH3 AURKB NEK2 STMN1 KIF4A RUMY4 FOXM1 EZH2 CCNE2 PSMC3IP NUSAP1 RAD51AP1 TIMELESS SYTL1 POC1A CHEK1 MCM6 TOP2A DGKA IRS1 MECOM DEPDC1 NSG1 CDCA8 MELK ZNF385A OIP5 CDC20 ASF1B GPSM2 PLCH2 PAQR4 STIL CHAF1B VWA8 TK1 CKAP2L DONSON SLC2A9 SGO1 DSN1 CAPNS2 CDT1 KIF2C IGBP1 NDC80 ANLN MSH6 PRC1 CDKN3 CENPF TRIP13 PIMREG H2AZ1 RACGAP1 CDCA5 NCAPG2 KIF15 DUOX1 CDCA3 TPX2 UBE2C FANCI RNASEH2A SMAD3 C5orf34
Column: JCMM-24-2342-s003.xlsx-GSE32548-Turquoise_Module
Caption: on WGCNA analysis, we identified 2 key modules for each dataset (Figures S1 and **S2**)  Click here for additional data file

Genes (51): MCM2 PAQR4 SYTL1 NUSAP1 CENPF PIMREG CDT1 CDCA8 CDC20 FEN1 KIFC1 CDCA3 ASF1B NDC80 KIF2C AUNIP CDCA5 TRIP13 PRC1 NCAPG ECT2 POLQ CCNB2 CHEK1 OIP5 CKAP2L SGO1 MTHFD2 TPX2 RUMY4 CHAF1B AURKB MCM6 STIL CEP55 NSG1 POC1A TK1 NEK2 KIF4A RFC4 UBE2C TOP2A MELK DONSON FOXM1 KIF15 MCM10 CENPA BIRC5 AURKA
Column: JCMM-24-2342-s003.xlsx-GSE32894-Blue_Module
Caption: on WGCNA analysis, we identified 2 key modules for each dataset (Figures S1 and **S2**)  Click here for additional data file

Genes (76): IL7R IRF8 ITGB2 SLAMF8 C1QB DOCK2 IFI30 IL32 MSN SLC7A7 EVI2A PLEKHO1 GPR68 C1orf162 WAS GLIPR2 CHST15 LILRB3 C1QC SAMSN1 RUNX3 FYB1 IL2RB ARHGAP9 LILRB2 CD14 HAPLN3 IFITM3 CYTIP MYO1G LAPTM5 PDE4B IFITM2 LST1 HAVCR2 SPI1 PLEK AIF1 GZMB IGSF6 CSF1R SERPINA1 TYROBP STAT4 CYTH4 LAT2 PARVG IFITM1 HCK CD163 SRGN DOCK10 SIGLEC10 LY96 NKG7 MMP9 HCST CYBB GPR65 CD7 EVI2B FPR3 MT2A CCL2 SIRPA SLA CLEC4A FCER1G BTK MT1A ALOX5AP CD53 MS4A6A FCGR2A TNFSF13B CCL4L2
Column: JCMM-24-2342-s003.xlsx-GSE32894-Turquoise_Module
Caption: on WGCNA analysis, we identified 2 key modules for each dataset (Figures S1 and **S2**)  Click here for additional data file

Genes (19): ATP8B1 PPFIBP2 NPAS2 TRAK1 HMGCS2 EXOG BCAS1 ZNF823 DNAJA4 MT1A DENND2D CAPN5 TUBB6 MT1X MT2A SPINK1 VSIG2 TMC4 ST3GAL5
Column: JCMM-24-2342-s003.xlsx-GSE48075-Blue_Module
Caption: on WGCNA analysis, we identified 2 key modules for each dataset (Figures S1 and **S2**)  Click here for additional data file

Genes (74): AURKB CDK1 CDCA5 ZWINT CKAP2L POLQ MCM6 KIF20A EXO1 PIMREG EZH2 CCNA2 BUB1 AURKA CEP55 MELK NUP155 KIF11 KIF4A TPX2 CDCA3 UBE2C TK1 FEN1 ANLN CCNE2 TROAP KIF14 DLGAP5 TTK PLK4 NUSAP1 CDKN3 CDC20 BIRC5 HROB KIF23 RFC4 AUNIP CKS2 KIFC1 CDC25A CDCA8 OIP5 KIF15 POLE2 DEPDC1 CDC45 FOXM1 CDCA4 PTTG1 KIF2C TRIP13 CENPA CDT1 RAD51AP1 CHEK1 ASPM ASF1B PRR11 MCM10 STIL PRC1 MCM2 NEK2 CCNB2 DEPDC1B ATAD2 NDC80 ECT2 RACGAP1 NCAPG CENPE TOP2A
Column: JCMM-24-2342-s003.xlsx-GSE48075-Brown_Module
Caption: on WGCNA analysis, we identified 2 key modules for each dataset (Figures S1 and **S2**)  Click here for additional data file

Paper: PMC7011142
